Gene lists read by software from the paper's tables and supplementary files (Rummagene). Names were converted to human gene symbols, whatever the organism studied; row order is not kept.

Genes (31): PFAS SPATS2 FAM32A PARD3 PTTG1IP EHBP1 TIMP2 SNRNP25 HECTD1 UBE2L3 SERBP1 MAP1LC3B SMG1 CHD8 GPS1 ACTR2 BICC1 LARP1 SRSF5 VCAN CHD3 GHITM GTF2A2 TEAD1 EXO1 TRA2B CALM1 SF3B1 PSMC5 KLF10 DST
Column: mmc3.xlsx-Table_S2-Table_S2
Caption: Multimedia component 3

Genes (46): ZYX SFT2D2 ALKBH2 LMNB1 TSPAN3 AFF4 MKI67 PERP RPS23 BCCIP RPS15 OGT LMNA STK17A OSMR AAGAB DNTTIP2 CALU SPAG9 CNBP IQGAP1 NCOA3 GTPBP4 HERC1 MTHFD2 CDKN1A AMD1 RNF40 ZNF451 TRIM28 SKIL ZFP36L1 METTL13 MRFAP1 ALDH1B1 PFAS ATP1B1 CEP350 HSPH1 FEM1B PPP6R3 CALM1 ELAC2 KIF23 PARD3 EDF1
Column: mmc3.xlsx-Table_S2-Unnamed_1
Caption: Multimedia component 3

Paper: PMC7012775
